Paper: PMC6113264
Source: Rummagene, which extracts columns of genes from supplementary tables. Genes are given as human symbols even where the study used another organism, and not in the table's order.

Column: 41467_2018_5567_MOESM5_ESM.xlsx-Table_S4_Gene_list_filtered_b-SYMBOL
Caption: Supplementary Data 2
Genes (288): ABR, ACHE, ADAMTSL4, ADCY1, AGAP1, AGO4, AGPAT3, AHRR, ALOX5, ANKLE1, ANKRD52, ANXA1, AP5B1, APC2, APOBEC3B, ARAP3, ARFGEF3, ARHGAP27, ARHGDIG, ARHGEF10L, ARHGEF2, ARID5A, ARMH1, ARNT2, ATF3, ATL3, ATP11A, ATP8B3, BACE1, BDKRB2, BEST1, BFSP1, BMERB1, BNC1, BRSK1, C11orf96, C1QTNF6, C6orf141, CACNA1C, CACNA1G, CACNG6, CALCOCO1, CATSPERE, CBX7, CC2D1B, CCDC30, CCDC87, CDC42BPG, CDKN1A, CDKN2B, CDR2L, CELSR2, CERK, CLEC16A, CLIP4, CLU, CMTM3, CNN1, CNRIP1, CPNE2, CR2, CRTC1, CSDC2, CYFIP2, CYTH2, DAG1, DCLK2, DDR1, DGKD, DISP1, DKK3, DLG4, DLG5, DNAAF11, DPP9, DST, DUSP1, DUSP2, EFCAB13, EMILIN2, EMP3, EPS8L2, ERV3-1, ESPL1, FANCF, FJX1, FLNC, FMO5, FSTL3, FTCD, FUT1, FZD2, GAB2, GAS2L3, GBA2, GDPD3, GDPD5, GLIS1, GNA12, GOLGA3, GPRC5A, HEG1, HELZ2, HFM1, HIVEP3, HRK, IGSF9B, IL18R1, INPP5J, INSR, IQGAP3, ISG20, ITPKA, ITPRIPL2, KATNAL2, KCNJ11, KCNMA1, KCNN2, KCNT2, KCTD11, KCTD19, KCTD21, KIF13B, KLF11, KRABD3, LAMA3, LIF, LIMK1, LOXL4, LPIN1, LPIN3, LRRC8A, LSR, LYST, MAMLD1, MAN2B2, MAP2, MARCHF8, MAST2, MAST4, MBD6, MCF2L2, METTL24, MFGE8, MGAT5B, MICALL1, MKNK2, MR1, MRTFB, MTCL2, MVB12B, MXD4, MYEF2, MYO3A, NACAD, NCMAP, NCOA7, NDST1, NDST4, NEIL1, NEU1, NIBAN1, NIPAL2, NMNAT2, NPY1R, NXF1, OCLN, OPHN1, ORAI3, OTUD1, P2RY2, PACRG, PAM, PARD3B, PCDHGC4, PCLO, PCYT1B, PDE5A, PIK3AP1, PLA2G15, PLA2G4C, PLAGL1, PLEKHO1, PLIN3, PMEPA1, PPFIA2, PPP1R15B, PPP2R5B, PRRG4, PRSS23, PTGS2, PTPN3, PTPRM, RAB15, RAB31, RAB3C, RAPGEF1, RAPGEF3, RASD2, RASGEF1C, RCAN2, RCBTB2, RIMS3, RIMS4, RTL9, SACK1G, SAYSD1, SBF1, SBK1, SCN8A, SDSL, SEMA3C, SERPINB8, SH2D3C, SH3PXD2A, SHISA7, SHROOM1, SLC12A4, SLC13A3, SLC1A2, SLC1A4, SLC2A10, SLC37A1, SLC40A1, SLC4A3, SLC8B1, SLCO3A1, SLIT3, SMPD1, SPATA2L, SPOCD1, SPTBN4, SREBF2, SSTR2, STOX1, STRA6, SUN2, SYK, SYT11, TBC1D2B, TEF, TESK1, TEX19, TFPI, TGM2, TMEM184B, TMEM44, TNK2, TOR4A, TP53INP1, TP53INP2, TP73, TPGS1, TRAF3, TRAPPC10, TRAPPC12, TRIM56, TRPV3, TTBK2, TTLL7, TUBB3, TUBB6, TYMP, UNKL, WDR45, WDR81, ZBBX, ZBTB20, ZBTB3, ZC3H12C, ZCWPW1, ZDHHC14, ZFHX2, ZFPM1, ZMYND11, ZNF112, ZNF221, ZNF264, ZNF284, ZNF331, ZNF365, ZNF417, ZNF419, ZNF471, ZNF605, ZNF843, ZSCAN20, ZSWIM8
